Paper: PMC126868
Gene lists read by software from the paper's tables and supplementary files (Rummagene). Names were converted to human gene symbols, whatever the organism studied; row order is not kept.

Column: gb-2002-3-9-research0043-s3.CSV--Name
Caption: nomenclature, associated GenBank records, and information regarding subfamily membership, novelty and genetic mapping are **provided**  Additional data file 3EPK data table  Click here for additional data file
Genes (373): DYRK3, PIM1, VRK2, MERTK, HCK, EPHA7, TRIB1, IGF1R, BMPR1B, RPS6KB1, PRKD3, PRKCD, AXL, CAMK2G, MAP3K11, MARK4, MAP2K1, MATK, ACVRL1, AKT3, TGFBR1, ERN2, LMTK1, CSF1R, NTRK2, TGFBR2, PAK3, SRPK2, LIMK1, KIT, STK11, TEC, STK3, DYRK2, CDK11B, BLK, NTRK1, DYRK1A, DYRK4, NTRK3, FLT1, MAPK3, FGR, INSRR, MAP4K4, PKN2, NPR2, PRKCE, MAPK7, VRK1, LATS1, MAP2K5, FLT4, FGFR4, STK32B, GUCY2C, SRMS, CDK8, DDR2, PRKCG, TBK1, HUNK, CDKL5, MAP2K3, ALK, MAP3K7, WEE1, BUB1B, MAP3K6, EPHA2, IKBKE, SGK1, PDPK1, PAK2, ZAP70, RPS6KA4, MAPK9, TRAP, CAMK2A, CLK4, CSNK2A2, RPS6KC1, RIPK2, JAK1, ROCK2, STK17A, STK17B, FRK, HASPIN, RIPK1, ABL1, JAK2, NRBP1, MAK, CHUK, LYN, PRKD1, ULK1, RIPK4, SGK3, TXK, CDK7, CSNK1G2, TLK1, SRPK3, PRKACB, ULK2, PRKX, NLK, CSNK1G3, TYK2, RAF1, MYLK, MOS, MAP3K12, CAMK1, KDR, CDC42BPB, CDC7, STK4, ACVR2B, EPHA4, OSR1, PRKCI, CAMK4, MAPK1, BMPR2, PRKCQ, TRIO, TIE1, TESK1, CDK4, PLK2, PTK2, ACVR1B, NEK3, TYRO3, TRIB2, CDK20, MAP3K10, TAOK3, ACVR2A, RIPK3, HIPK2, GUCY2F, CAMK2D, PKMYT1, FES, PRKAA1, CDK14, DYRK1B, EPHB2, PKN1, MAP3K2, MAPK10, MAPKAPK5, STK16, RPS6KA1, TSSK2, TESK2, SRC, BRAF, PRKCZ, IRAK1, MAP4K5, RYK, CDK6, ACVR1, MAP3K8, MET, MARK3, MARK2, TTN, EGFR, SLK, GRK1, MAP2K2, STK24, PAK4, CDK9, MKNK1, STRADB, PTK6, MAP2K6, WNK1, MAP4K1, PHKG2, EPHB1, PRKCH, RPS6KB2, CDC42BPA, DAPK2, LIMK2, EPHA3, STK25, EPHA1, ITK, AMHR2, ERBB2, AURKA, PTK7, MAP3K5, MINK1, FGFR3, BMX, PAK1, BUB1, CAMKK2, CILK1, CDK2, TSSK6, MAP2K4, CSNK1G1, TNIK, NPR1, DDR1, STK31, IRAK2, PRKG1, PRKAA2, MAPK12, KSR1, ILK, FGFR2, CDK12, PDGFRB, CAMK2B, FER, EPHB4, DAPK3, FLT3, PDGFRA, CCDC47, CDK16, ABL2, CDKL3, MAPKAPK3, GAK, CDKL2, ROR2, GSK3A, PRKG2, CDK17, MYLK2, RPS6KA5, PAK6, TTK, CDK10, MYO3A, EPHA8, CDK18, STK33, CAMK1G, CHEK2, GRK7, MAPKAPK2, RIOK3, NEK6, BMPR1A, CDK3, CDKL1, PHKG1, SRPK1, GRK2, FYN, TNK1, CHEK1, CSNK1E, DCLK1, GRK5, MAP3K4, EPHB3, BMP2K, GUCY2D, SGK2, CLK3, MAPK13, MAPK8, MAPK4, LTK, MAP2K7, NEK2, RIOK1, ROCK1, MARK1, EPHB6, CSNK1A1, MAP3K1, WNK3, MAPK11, INSR, RPS6KA2, TSSK1B, LCK, MAP3K13, TSSK3, STK39, ARAF, PRKCA, PLK1, GRK6, CLK2, SYK, TNK2, GRK4, TP53RK, PIM2, JAK3, TEK, RNASEL, BTK, RPS6KA3, ERBB3, WNK4, GSK3B, CDC42BPG, PLK4, MST1R, DMPK, PINK1, PSKH2, AKT1, ERN1, AURKC, EIF2AK2, EIF2AK3, YES1, RET, PRKACG, CDK13, CSK, PTK2B, DAPK1, AURKB, FGFR1, RPS6KA6, PRKCB, MAP4K2, PAK5, AKT2, MAP4K3, BRSK2, TLK2, EIF2AK1, MAPK14, CDK15, GRK3, CASK, LATS2, CLK1, CSNK1D, EPHA5, MAP3K9, MUSK, MAPK6, PRKACA, MAP3K3, ROS1, CDK5, EPHA6, MAP3K14, MAP3K20, STK10, ROR1, HIPK3, PBK, PASK, CSNK2A1, WNK2, ERBB4, VRK3, PKD2, NEK1

Column: gb-2002-3-9-research0043-s3.CSV--Locus_Sym
Genes (379): STK17A, EPHB3, SLK, ACVRL1, GSK3B, MAP2K7, MAP4K5, TLK2, GUCY2F, HUNK, CAMK1, PRKAA1, MAPK8, NEK6, RYK, PASK, SGK3, BMPR1B, CSNK1G2, PKMYT1, STK31, CAMK2D, CCDC47, RIPK4, OSR1, DYRK2, PSKH2, MAP3K12, ROR2, ARAF, CDK17, TGFBR2, MAP3K10, PRKCD, GRK3, CDKL3, CLK4, IRAK2, HIPK3, RIOK1, CSNK1D, AKT1, MET, TEC, CDC42BPG, JAK3, ERBB4, MAPKAPK3, EPHA7, FLT4, MAPKAPK5, CDK18, MAP3K11, MARK4, PIM1, CSF1R, TTN, CAMK2B, STK10, SRPK2, MAPK4, BLK, NEK1, DAPK1, GUCY2C, CDK14, CSNK1G3, AURKB, ACVR2B, FGFR4, SRC, AMHR2, SCYL1, MKNK1, CSNK1G1, CDKL2, MARK2, MINK1, MAP4K1, PAK3, STK39, HIPK2, PBK, RIPK3, TEK, EPHA2, FGFR1, ACVR2A, COQ8A, TIE1, ACVR1, PRKAA2, GSK3A, CDK13, PRKCE, EPHB4, AXL, FGR, PRKD1, MAST2, EPHB1, TSSK6, ROCK2, PRKACA, SRPK3, GRK1, MAP3K7, NEK3, MAP3K6, BMPR1A, CDK9, EPHA1, IRAK1, SGK2, RPS6KA6, ZAP70, CDC42BPA, BRSK2, IRAK4, MATK, STK4, CSK, KDR, TGFBR1, EPHA3, CLK2, ABL2, MAK, ACVR1B, STRADB, MOS, TRIB2, MAP2K4, PLK1, MAP3K2, CDK3, PINK1, NPR2, BUB1, SRPK1, ROCK1, WNK2, NTRK1, KIT, ULK1, BMX, CILK1, IKBKB, EIF2AK1, STK26, PLK2, YES1, AKT3, STK3, CASK, LMTK1, EPHB2, STK33, EPHA5, PAK6, LATS1, PRKCZ, NEK11, NTRK3, LIMK1, MERTK, MAP3K4, CDKL1, JAK1, DAPK2, ROS1, VRK2, SGK1, BUB1B, PHKG1, RET, MAP3K14, PLK4, PRKD3, TLK1, PRKCI, ERBB3, TESK2, HCK, PTK2, STK32B, FYN, LIMK2, PRKG2, EIF2AK3, RPS6KB1, PRKCA, ROR1, CAMK4, NPR1, DDR1, EIF2AK4, MAP3K8, TSSK3, AURKC, MAP3K1, MYLK, MAP2K2, TRIB3, PSKH1, CDK2, PTK2B, INSR, AKT2, MAPK10, FES, CDK20, MAP3K13, MAPK14, MAPK12, CSNK1A1, MAPK11, WNK1, BMPR2, NTRK2, FLT3, PAK4, LYN, DYRK1A, PKN2, PDGFRA, ITK, INSRR, DDR2, PRKG1, IGF1R, PRKACB, MST1R, TSSK2, RIPK1, PTK7, EPHA8, CDK5, PTK6, PRKCB, CDK7, TSSK1B, TNK2, RAF1, EIF2AK2, PRKACG, EGFR, PDGFRB, TBK1, CLK1, GRK5, STK16, PRKCQ, CDK11B, STK38, LATS2, PAK2, NRBP1, MARK1, DYRK4, MAPKAPK2, NLK, CAMK1G, PHKG2, RPS6KA3, MAP2K5, MAP3K9, PRKCG, DCLK1, GRK2, MUSK, EPHA4, STK24, MAP2K3, MAPK3, MELK, MAP4K2, MAP3K20, CLK3, CDK10, ERBB2, CAMKK2, GAK, NEK4, TTK, KSR1, PDPK1, ALK, MAP3K3, TESK1, MAP2K1, PKN1, TRIB1, RPS6KA1, SYK, RPS6KA4, PRKX, STK25, MAP3K5, CDK8, WNK4, FRK, STK36, ERN2, EPHB6, ULK2, ABL1, RPS6KB2, FER, CHUK, PRKCH, TXK, AURKA, MAPK6, TNK1, CDK16, RNASEL, TAOK3, MARK3, STK38L, GUCY2D, RIOK3, VRK1, CSNK2A2, GRK6, CDC7, HASPIN, PIK3R4, CAMK2A, CHEK1, MAPK9, NEK2, LCK, DYRK1B, ERN1, CHEK2, DAPK3, MYO3A, PAK1, CSNK2A1, FGFR2, WEE1, BRAF, BMP2K, MAP2K6, RPS6KA5, MAPK7, FLT1, RPS6KC1, CDK4, PKD2, FGFR3, SRMS, BTK, CDK6, RIPK2, DMPK, CSNK1E, JAK2, CDKL5, ILK, PIM2, GRK4, MYLK2, IKBKE, STK17B, LTK, RPS6KA2, MAP4K4, PAK5, MAPK13, MAPK1, CDC42BPB, STK11, TYRO3, DYRK3, MAP4K3, TYK2, TRIO
